Paper: PMC5902844
Gene lists read by software from the paper's tables and supplementary files (Rummagene). Names were converted to human gene symbols, whatever the organism studied; row order is not kept.

Column: 12886_2018_764_MOESM1_ESM.docx-0-Gene_name; 12886_2018_Article_764.nxml--Gene_symbol
Caption: Bio-Rad® CFX96 Touch™ Real-Time PCR System (Bio-Rad). Primer sequences are listed in Additional file **1**  Table S2. Quantitative PCR primers. Sequences of the primers used for quantitative PCR analysis of mouse retinal gene expression. (DOCX 13 kb)
Genes (11): PTX3 LIF CXCL1 ICAM1 CXCL10 IL6 PTGS2 CCL3 CCL2 CXCL2 SOCS3
